Paper: PMC5031349
Gene lists read by software from the paper's tables and supplementary files (Rummagene). Names were converted to human gene symbols, whatever the organism studied; row order is not kept.

Column: 12879_2016_Article_1822.nxml--Gene
Caption: Pearson correlation analysis. The top 10 highly correlated gene pairs were shown in Table **3**  The top 10 highly correlated gene pairsRIC8AHIST1H3CBATFMICAL1ATP1A4HIST1H3EYARSMZT1PSMD14
Genes (10): CLCN7, LOXL3, MEN1, NAA10, SIRT5, SLC6A17, SLC6A8, SMPD2, UQCC1, YARS1

Column: 12879_2016_Article_1822.nxml--Node_ID1
Caption: Pearson correlation analysis. The top 10 highly correlated gene pairs were shown in Table **3**  The top 10 highly correlated gene pairsRIC8AHIST1H3CBATFMICAL1ATP1A4HIST1H3EYARSMZT1PSMD14
Genes (10): APC, ATP1A4, F2RL3, GALE, H3C13, H3C6, HPSE, PRKAB2, THOC5, TYK2

Column: 12879_2016_Article_1822.nxml--Node_ID2
Caption: Pearson correlation analysis. The top 10 highly correlated gene pairs were shown in Table **3**  The top 10 highly correlated gene pairsRIC8AHIST1H3CBATFMICAL1ATP1A4HIST1H3EYARSMZT1PSMD14
Genes (9): ATP1A4, BATF, H3C3, H3C6, MICAL1, MZT1, PSMD14, RIC8A, YARS1
